Paper: PMC3996568
Source: Rummagene, which extracts columns of genes from supplementary tables. Genes are given as human symbols even where the study used another organism, and not in the table's order.

Column: mbo30003-0196.pdf-13-YEp352
Genes (7): PRKACA, PRKX, RPS6KA2, RPS6KA3, RPS6KA4, RPS6KB1, RPS6KB2
